Gene lists read by software from the paper's tables and supplementary files (Rummagene). Names were converted to human gene symbols, whatever the organism studied; row order is not kept.

Genes (10): HAPLN4, KLRK1, SCNN1B, STAC2, CHD5, VGF, CDH6, CENPF, ECEL1, TMC1
Column: 41598_2025_2661_MOESM1_ESM.docx-0-Gene

Genes (8): CHD5, TMC1, CDH6, SCNN1B, HAPLN4, CENPF, ECEL1, KLRK1
Column: 41598_2025_2661_MOESM1_ESM.docx-0-Ensembl_IDs

Paper: PMC12098910
